Source: Rummagene, which extracts columns of genes from supplementary tables. Genes are given as human symbols even where the study used another organism, and not in the table's order.

Genes (7): ALKBH5 FMR1 FTO IGF2BP1 METTL3 RBM15 WTAP
Column: jir-18-3589.nxml-Table_2-Factors

Paper: PMC11910935
